Gene lists read by software from the paper's tables and supplementary files (Rummagene). Names were converted to human gene symbols, whatever the organism studied; row order is not kept.

Genes (5): ADAMTS4 DMP1 MMP1 MMP9 SOST
Column: ijbsv08p0406.nxml--Protein
Caption: Table **1**  Details of antibodies and the working dilutions used in this studySOSTDMP-1MMP-9ADAMTS4MMP1

Paper: PMC3303142
